Gene lists read by software from the paper's tables and supplementary files (Rummagene). Names were converted to human gene symbols, whatever the organism studied; row order is not kept.

Genes (118): AEBP1, AHRR, ALX3, AR, ARHGAP35, ARID5B, ARNT2, ATF6B, ATOH8, BNC2, CARF, CREB3L1, CREB3L2, DPF3, DRAP1, EBF4, ELK3, EPAS1, ETS1, ETV1, FOXD1, FOXF1, FOXO4, GLI4, GLIS1, GLIS3, GTF2IRD2B, HIVEP2, HMGA2, HOXA13, HOXD10, HOXD8, IKZF2, JAZF1, JDP2, JRK, JUN, KCNIP3, KLF2, KLF6, KLF7, L3MBTL1, MAF, MBNL2, MEIS1, MSANTD3, MXD3, MXD4, MYBL1, NCOA3, NFATC4, NFE2, NFIL3, NPAS2, NR2F2, OSR2, PBX1, PBX2, PHF1, PHF19, POU2F2, PPARA, PPARD, PRDM5, PRDM8, PRRX1, PURA, RARG, RFX8, RUNX2, SALL2, SETBP1, SGSM2, SIM1, SIX5, SLC2A4RG, SMAD3, SNAI2, SP6, TBX2, TBX3, TBX5, TCF21, TCF4, TCF7L1, TEAD1, TEAD2, TEAD3, TFAP2A, TFE3, VDR, ZBED6, ZBTB22, ZBTB38, ZBTB4, ZBTB47, ZEB1, ZFP92, ZHX3, ZNF117, ZNF135, ZNF217, ZNF248, ZNF25, ZNF362, ZNF404, ZNF449, ZNF471, ZNF514, ZNF521, ZNF536, ZNF575, ZNF608, ZNF630, ZNF775, ZNF792, ZNF836, ZSCAN18
Column: 41598_2020_76705_MOESM17_ESM.xlsx-Sheet1-genesymbol
Caption: by OSKM in the CRL cells at both 48 and 72 h (Supplementary Table **S16**)  Supplementary Table S16

Genes (117): AEBP1, AHRR, ALX3, AR, ARHGAP35, ARID5B, ARNT2, ATF6B, ATOH8, BNC2, CARF, CREB3L1, CREB3L2, DPF3, DRAP1, EBF4, ELK3, EPAS1, ETS1, ETV1, FOXD1, FOXF1, FOXO4, GLI4, GLIS1, GLIS3, GTF2IRD2B, HIVEP2, HMGA2, HOXA13, HOXD10, HOXD8, IKZF2, JAZF1, JDP2, JRK, JUN, KCNIP3, KLF2, KLF6, KLF7, L3MBTL1, MAF, MBNL2, MEIS1, MSANTD3, MXD3, MXD4, MYBL1, NCOA3, NFATC4, NFE2, NFIL3, NPAS2, NR2F2, OSR2, PBX1, PBX2, PHF1, PHF19, POU2F2, PPARA, PPARD, PRDM5, PRDM8, PRRX1, PURA, RARG, RFX8, RUNX2, SALL2, SETBP1, SGSM2, SIM1, SIX5, SLC2A4RG, SMAD3, SNAI2, SP6, TBX2, TBX3, TBX5, TCF21, TCF4, TCF7L1, TEAD1, TEAD2, TEAD3, TFAP2A, TFE3, VDR, ZBED6, ZBTB22, ZBTB38, ZBTB4, ZBTB47, ZEB1, ZFP92, ZHX3, ZNF135, ZNF217, ZNF248, ZNF25, ZNF362, ZNF404, ZNF449, ZNF471, ZNF514, ZNF521, ZNF536, ZNF575, ZNF608, ZNF630, ZNF775, ZNF792, ZNF836, ZSCAN18
Column: 41598_2020_76705_MOESM17_ESM.xlsx-Sheet1-Gene
Caption: by OSKM in the CRL cells at both 48 and 72 h (Supplementary Table **S16**)  Supplementary Table S16

Genes (53): AHCTF1, ARID3B, BCL11A, CBX2, DOT1L, DPF1, E2F5, ESRRA, ETV4, FOSB, FOXP4, GATAD2A, GTF3A, HES2, HES6, HIC2, HOXC5, INSM2, KDM2B, KLF16, KLF3, KLF4, L3MBTL3, MEF2C, MLXIP, MXI1, MYB, MYBL2, MYC, MYRF, NFATC2, NKRF, PA2G4, POU2F1, POU5F1, POU5F1B, PRDM15, PRMT3, SIX2, SNAPC4, SOX2, SOX8, VENTX, ZBTB11, ZNF114, ZNF142, ZNF276, ZNF420, ZNF589, ZNF692, ZNF724, ZNF778, ZNF850
Column: 41598_2020_76705_MOESM11_ESM.xlsx-Sheet1-ensembl; 41598_2020_76705_MOESM11_ESM.xlsx-Sheet1-external_gene_x
Caption: naïve fibroblasts and the fibroblasts transduced with the GFP viruses (Fig. S7, and Table **S10**)  Supplementary Table S10

Genes (279): AEBP1, AHDC1, AHR, AHRR, ALX3, AR, ARID5B, ASH1L, ATF6, ATF6B, ATOH8, BACH1, BCL6, BHLHE41, BMAL2, BNC1, CAMTA2, CARF, CEBPB, CEBPD, CENPB, CLOCK, CPEB1, CREB3, CREB3L1, CREB3L2, CREBL2, CSRNP1, DDIT3, DLX1, DLX2, DPF3, DRAP1, EBF1, EBF3, EEA1, ELF1, ELF4, ELK3, EMX2, EPAS1, FLI1, FLYWCH1, FOSL1, FOSL2, FOXC2, FOXD1, FOXF1, FOXF2, FOXJ2, FOXK1, FOXL1, FOXL2, FOXP1, FOXQ1, GATA2, GATA6, GLIS1, GLIS3, GTF2IRD2B, HAND2, HBP1, HES4, HHEX, HIC1, HIVEP2, HIVEP3, HLX, HOXA10, HOXA11, HOXA13, HOXA5, HOXA7, HOXA9, HOXB2, HOXC10, HOXC11, HOXC4, HOXC6, HOXC9, HOXD10, HOXD11, HOXD13, HOXD8, HOXD9, IKZF2, IRF1, IRF2, IRX5, ISL1, ISL2, JRKL, JUN, JUNB, KCNIP3, KLF10, KLF12, KLF13, KLF2, KLF4, KLF5, KLF6, KLF9, LHX9, LYL1, MAFF, MAFK, MBD2, MBNL2, MEF2C, MEF2D, MEIS1, MEIS2, MEIS3, MITF, MKX, MSANTD4, MSX1, MSX2, MXD3, MXD4, MYBL1, NACC2, NCOA3, NFAT5, NFATC2, NFATC4, NFE2L2, NFIA, NFIC, NFIL3, NFIX, NFKB1, NFKB2, NKX3-1, NPAS2, NR1D1, NR1D2, NR1H2, NR2F1, NR2F2, NR3C1, NR4A2, NR4A3, OSR1, OSR2, PAX3, PITX1, PLAGL1, POU2F2, PPARA, PPARD, PPARG, PRDM1, PRDM8, PRRX1, PRRX2, PURA, RARG, RBCK1, RELA, RELB, RFX2, RFX8, RUNX1, RUNX2, RUNX3, RXRB, SCMH1, SETBP1, SETDB2, SHOX, SHOX2, SIM1, SIX1, SLC2A4RG, SMAD3, SMAD9, SNAI2, SOX6, SP100, SP110, SP140L, STAT1, STAT2, STAT6, TBX15, TBX18, TBX19, TBX2, TBX3, TBX4, TBX5, TCF12, TCF21, TEAD1, TET2, TFAP2C, TFEB, THAP2, THAP6, THRA, TIGD6, TMF1, TRPS1, TSHZ1, TSHZ3, TWIST1, TWIST2, VDR, ZBED6, ZBTB11, ZBTB20, ZBTB22, ZBTB38, ZBTB4, ZBTB41, ZBTB47, ZBTB7A, ZEB1, ZEB2, ZFHX3, ZFHX4, ZFP90, ZFP91, ZFP92, ZFPM2, ZHX1, ZHX3, ZKSCAN1, ZNF132, ZNF148, ZNF2, ZNF221, ZNF25, ZNF251, ZNF276, ZNF284, ZNF333, ZNF337, ZNF343, ZNF365, ZNF37A, ZNF404, ZNF407, ZNF436, ZNF438, ZNF439, ZNF441, ZNF446, ZNF469, ZNF487, ZNF491, ZNF503, ZNF518B, ZNF521, ZNF524, ZNF528, ZNF536, ZNF546, ZNF560, ZNF575, ZNF584, ZNF596, ZNF600, ZNF624, ZNF654, ZNF655, ZNF699, ZNF703, ZNF736, ZNF77, ZNF774, ZNF800, ZNF804A, ZNF83, ZNF846, ZSCAN20, ZSCAN30
Column: 41598_2020_76705_MOESM15_ESM.xlsx-Sheet1-Genesymbol; 41598_2020_76705_MOESM15_ESM.xlsx-Sheet1-Gene
Caption: the majority of the TF down-reprogramomes were shared by the two fibroblasts (Supplementary Fig. **S14**)  Supplementary Table S14

Genes (70): AHRR, AKNA, ALX3, ARID5A, ARID5B, ARNT2, BNC2, CEBPB, CEBPD, CREB3L1, DBP, EPAS1, ETS2, FOXF1, FOXF2, FOXQ1, GLIS1, GLMP, GTF2IRD2, GTF2IRD2B, HIC1, HMGA2, HOXA11, HOXA13, IRF2, JAZF1, JDP2, KCNIP3, MAF, MEIS1, MITF, MSANTD3, NFATC4, NFIL3, NR1H3, NR2F1, NR2F2, OSR2, PHF1, PPARG, PRDM8, PRRX1, RFX2, RFX8, RUNX2, SHOX, SHOX2, SNAI2, STAT5A, TBX2, TBX5, TEAD3, TFE3, THAP8, TIGD6, TWIST2, VDR, ZBTB22, ZNF135, ZNF214, ZNF226, ZNF25, ZNF521, ZNF606, ZNF630, ZNF671, ZNF688, ZNF775, ZNF846, ZSCAN18
Column: 41598_2020_76705_MOESM13_ESM.xlsx-Sheet1-ensembl; 41598_2020_76705_MOESM13_ESM.xlsx-Sheet1-external_gene_x; 41598_2020_76705_MOESM12_ESM.xlsx-Sheet1-ensembl; 41598_2020_76705_MOESM12_ESM.xlsx-Sheet1-external_gene_x
Caption: at least 2-fold and 49 were enriched in fibroblasts by at least 2-fold (Table **S12**)  Supplementary Table S12

Genes (279): AEBP1, AHDC1, AHR, AHRR, ALX3, ALX4, AR, ARID5A, ARID5B, ARNT2, ASH1L, ATF6, ATF6B, ATF7-NPFF, ATOH8, BCL6, BHLHE40, BHLHE41, BNC1, CAMTA2, CARF, CEBPB, CEBPD, CENPB, CIC, CPEB1, CREB3, CREB3L1, CREB3L2, DDIT3, DLX1, DLX2, DPF3, EBF1, EBF3, EEA1, ELF1, ELF4, ELK3, EMX2, EPAS1, ETS1, FLI1, FLYWCH1, FOSL1, FOSL2, FOXC1, FOXC2, FOXD1, FOXF1, FOXF2, FOXJ2, FOXK1, FOXL1, FOXO3, FOXP2, FOXQ1, GATA2, GLI4, GLIS1, GLIS2, GLIS3, GLMP, GTF2IRD2, HAND2, HBP1, HIC1, HIVEP2, HIVEP3, HLX, HOXA1, HOXA10, HOXA11, HOXA13, HOXA5, HOXA7, HOXA9, HOXB13, HOXB2, HOXC10, HOXC11, HOXC13, HOXC4, HOXC6, HOXC9, HOXD10, HOXD11, HOXD9, IRF1, IRF2, IRF9, IRX3, ISL1, ISL2, JAZF1, JRK, JRKL, JUN, JUNB, KCNIP3, KLF2, KLF4, KLF5, KLF6, KLF9, LHX9, MAF, MAFF, MAFK, MBD6, MBNL2, MECOM, MEF2C, MEF2D, MEIS1, MEIS2, MEIS3, MITF, MKX, MNT, MSC, MSX1, MXD4, MYBL1, NACC2, NCOA3, NFAT5, NFATC2, NFATC4, NFE2L2, NFIA, NFIC, NFIL3, NFIX, NFKB1, NFKB2, NKX3-1, NPAS2, NR0B1, NR1D1, NR1D2, NR1H3, NR2F1, NR2F2, NR3C1, NR4A2, NR4A3, OSR1, OSR2, PAX3, PAX8, PHF19, PITX1, PLAGL1, POU2F2, PPARA, PPARD, PPARG, PRDM1, PRDM8, PRRX1, PRRX2, PURA, RARB, RARG, RELA, RFX8, RUNX1, RUNX2, RXRB, SATB2, SETBP1, SETDB2, SHOX, SHOX2, SIM1, SIX1, SLC2A4RG, SMAD3, SMAD9, SNAI2, SP100, SP110, SP140L, SREBF1, STAT1, STAT2, STAT6, TBX15, TBX18, TBX19, TBX2, TBX3, TBX4, TBX5, TEAD1, TET2, TFAP2C, TFEB, THAP6, THRA, TIGD6, TMF1, TRPS1, TSHZ1, TSHZ3, TWIST1, TWIST2, VDR, XPA, YY2, ZBED6, ZBTB22, ZBTB38, ZBTB4, ZBTB41, ZBTB47, ZBTB7A, ZEB1, ZEB2, ZFHX3, ZFHX4, ZFP3, ZFP91, ZHX1, ZHX3, ZIC4, ZKSCAN1, ZNF132, ZNF148, ZNF2, ZNF224, ZNF226, ZNF230, ZNF25, ZNF251, ZNF266, ZNF283, ZNF333, ZNF337, ZNF343, ZNF365, ZNF395, ZNF410, ZNF436, ZNF438, ZNF439, ZNF441, ZNF446, ZNF469, ZNF471, ZNF487, ZNF491, ZNF503, ZNF516, ZNF521, ZNF524, ZNF528, ZNF546, ZNF547, ZNF575, ZNF580, ZNF584, ZNF596, ZNF599, ZNF654, ZNF655, ZNF662, ZNF688, ZNF70, ZNF703, ZNF736, ZNF75D, ZNF774, ZNF800, ZNF804A, ZNF83, ZSCAN20, ZSCAN30
Column: 41598_2020_76705_MOESM3_ESM.xlsx-Sheet1-ensembl
Caption: 0.01 in fibroblasts compared to human ESCs, and they constitute the TF downreprogramome (Table **S2**)  Supplementary Table S2

Genes (278): AEBP1, AHDC1, AHR, AHRR, ALX3, ALX4, AR, ARID5A, ARID5B, ARNT2, ASH1L, ATF6, ATF6B, ATOH8, BCL6, BHLHE40, BHLHE41, BNC1, CAMTA2, CARF, CEBPB, CEBPD, CENPB, CIC, CPEB1, CREB3, CREB3L1, CREB3L2, DDIT3, DLX1, DLX2, DPF3, EBF1, EBF3, EEA1, ELF1, ELF4, ELK3, EMX2, EPAS1, ETS1, FLI1, FLYWCH1, FOSL1, FOSL2, FOXC1, FOXC2, FOXD1, FOXF1, FOXF2, FOXJ2, FOXK1, FOXL1, FOXO3, FOXP2, FOXQ1, GATA2, GLI4, GLIS1, GLIS2, GLIS3, GLMP, GTF2IRD2, HAND2, HBP1, HIC1, HIVEP2, HIVEP3, HLX, HOXA1, HOXA10, HOXA11, HOXA13, HOXA5, HOXA7, HOXA9, HOXB13, HOXB2, HOXC10, HOXC11, HOXC13, HOXC4, HOXC6, HOXC9, HOXD10, HOXD11, HOXD9, IRF1, IRF2, IRF9, IRX3, ISL1, ISL2, JAZF1, JRK, JRKL, JUN, JUNB, KCNIP3, KLF2, KLF4, KLF5, KLF6, KLF9, LHX9, MAF, MAFF, MAFK, MBD6, MBNL2, MECOM, MEF2C, MEF2D, MEIS1, MEIS2, MEIS3, MITF, MKX, MNT, MSC, MSX1, MXD4, MYBL1, NACC2, NCOA3, NFAT5, NFATC2, NFATC4, NFE2L2, NFIA, NFIC, NFIL3, NFIX, NFKB1, NFKB2, NKX3-1, NPAS2, NR0B1, NR1D1, NR1D2, NR1H3, NR2F1, NR2F2, NR3C1, NR4A2, NR4A3, OSR1, OSR2, PAX3, PAX8, PHF19, PITX1, PLAGL1, POU2F2, PPARA, PPARD, PPARG, PRDM1, PRDM8, PRRX1, PRRX2, PURA, RARB, RARG, RELA, RFX8, RUNX1, RUNX2, RXRB, SATB2, SETBP1, SETDB2, SHOX, SHOX2, SIM1, SIX1, SLC2A4RG, SMAD3, SMAD9, SNAI2, SP100, SP110, SP140L, SREBF1, STAT1, STAT2, STAT6, TBX15, TBX18, TBX19, TBX2, TBX3, TBX4, TBX5, TEAD1, TET2, TFAP2C, TFEB, THAP6, THRA, TIGD6, TMF1, TRPS1, TSHZ1, TSHZ3, TWIST1, TWIST2, VDR, XPA, YY2, ZBED6, ZBTB22, ZBTB38, ZBTB4, ZBTB41, ZBTB47, ZBTB7A, ZEB1, ZEB2, ZFHX3, ZFHX4, ZFP3, ZFP91, ZHX1, ZHX3, ZIC4, ZKSCAN1, ZNF132, ZNF148, ZNF2, ZNF224, ZNF226, ZNF230, ZNF25, ZNF251, ZNF266, ZNF283, ZNF333, ZNF337, ZNF343, ZNF365, ZNF395, ZNF410, ZNF436, ZNF438, ZNF439, ZNF441, ZNF446, ZNF469, ZNF471, ZNF487, ZNF491, ZNF503, ZNF516, ZNF521, ZNF524, ZNF528, ZNF546, ZNF547, ZNF575, ZNF580, ZNF584, ZNF596, ZNF599, ZNF654, ZNF655, ZNF662, ZNF688, ZNF70, ZNF703, ZNF736, ZNF75D, ZNF774, ZNF800, ZNF804A, ZNF83, ZSCAN20, ZSCAN30
Column: 41598_2020_76705_MOESM3_ESM.xlsx-Sheet1-external_gene_x
Caption: 0.01 in fibroblasts compared to human ESCs, and they constitute the TF downreprogramome (Table **S2**)  Supplementary Table S2

Genes (70): BCL11B, BCL6B, CASZ1, CUX2, DMRTA1, EMX1, FEZF1, FOXA3, FOXD3, FOXH1, FOXI3, FOXJ1, GRHL2, GRHL3, HES3, HESX1, HEY2, IRF6, L3MBTL4, LIN28A, LIN28B, MLXIPL, MYCL, MYCN, NANOG, NANOGP8, NFIB, NKX1-2, NR5A2, OVOL1, OVOL2, PKNOX2, POU3F1, POU5F1B, PRDM14, PURG, RORB, SALL3, SOHLH2, SOX2, SOX21, SOX3, SOX8, SPIB, TCF15, TFCP2L1, TP73, VENTX, YBX2, ZBTB8B, ZFP42, ZIC2, ZIC3, ZIC5, ZMAT4, ZNF114, ZNF165, ZNF280B, ZNF296, ZNF385C, ZNF483, ZNF488, ZNF620, ZNF66, ZNF711, ZNF724, ZNF730, ZNF732, ZNF878, ZSCAN10
Column: 41598_2020_76705_MOESM6_ESM.xlsx-Sheet1-ensembl; 41598_2020_76705_MOESM6_ESM.xlsx-Sheet1-external_gene_x
Caption: TF upreprogramome, 70 TFs were expressed in hESCs only, constituting the TF activatome (Table **S5**)  Supplementary Table S5

Genes (108): AEBP1, AHR, ALX4, AR, ASH1L, ATF6B, BCL6, BHLHE40, BHLHE41, CREB3L2, DLX1, EBF1, EEA1, ELF4, ELK3, EMX2, FOSL1, FOXC1, FOXC2, FOXJ2, FOXL1, FOXP2, GATA2, GLIS3, HAND2, HIVEP2, HLX, HOXA1, HOXA5, HOXA7, HOXA9, HOXB2, HOXC11, HOXC13, HOXC4, HOXC6, HOXC9, HOXD10, HOXD11, HOXD9, IRX3, ISL1, ISL2, KLF9, LHX9, MBD6, MBNL2, MECOM, MEF2D, MEIS2, MNT, MXD4, NACC2, NCOA3, NFAT5, NFIC, NFIX, NPAS2, NR0B1, OSR1, PAX8, PITX1, PLAGL1, POU2F2, PRDM1, PRRX2, PURA, RELA, SATB2, SIX1, SMAD9, TBX18, TEAD1, TET2, TFAP2C, TFEB, TMF1, TRPS1, TWIST1, XPA, YY2, ZBED6, ZBTB41, ZBTB47, ZBTB7A, ZFHX3, ZFHX4, ZFP91, ZIC4, ZNF132, ZNF148, ZNF337, ZNF343, ZNF365, ZNF410, ZNF436, ZNF469, ZNF516, ZNF524, ZNF528, ZNF596, ZNF654, ZNF655, ZNF662, ZNF70, ZNF736, ZNF800, ZNF83
Column: 41598_2020_76705_MOESM9_ESM.xlsx-Sheet1-ensembl; 41598_2020_76705_MOESM9_ESM.xlsx-Sheet1-external_gene_x
Caption: TFs were irresponsive at both time points examined (Figs. 2A, Fig. S5, and Table **S8**)  Supplementary Table S8

Genes (222): ADNP2, AHCTF1, AKAP8, ARGFX, ARID3B, ASCL2, ATF3, ATF5, ATF6, BATF2, BATF3, BCL11A, BHLHE40, CASZ1, CBX2, CEBPG, CEBPZ, CENPX, CHCHD3, CREB5, DLX3, E2F5, EGR2, EGR3, ESRRA, ETV4, ETV7, FOS, FOSB, FOXC1, FOXE1, FOXP4, GATA3, GATAD2A, GRHL1, GRHL3, GTF3A, HDX, HES2, HES4, HES6, HES7, HHEX, HIC2, HNF4A, HOXC4, HOXD13, INSM1, IRF7, IRX2, ISL1, ISL2, KDM2B, KLF11, KLF15, KLF16, KLF3, KLF4, KLF8, LHX3, LTF, MAFA, MAFB, MAX, MEF2C, MTERF3, MTF1, MTF2, MXD1, MXI1, MYB, MYC, MYRF, NFATC2, NFE2L3, NFIA, NFIB, NHLH1, NKRF, NKX2-8, NME2, NR4A1, NR6A1, PA2G4, PAX9, PITX3, PLSCR1, POU2F1, POU3F1, POU5F1, POU5F1B, PRDM10, PRDM6, PRMT3, REXO4, SALL3, SCAND3, SCRT1, SCX, SIX2, SNAI1, SNAPC4, SOX15, SOX18, SOX2, SOX21, SOX7, SOX8, SP100, SP110, STAT1, TEAD4, TFAP4, TGIF2, THAP4, TIGD4, TP73, UNCX, VENTX, YBX1, YBX3, ZBED3, ZBTB10, ZBTB2, ZBTB24, ZBTB32, ZBTB39, ZBTB43, ZBTB44, ZBTB46, ZBTB49, ZBTB7C, ZFP3, ZIC1, ZIK1, ZNF100, ZNF107, ZNF114, ZNF121, ZNF124, ZNF138, ZNF14, ZNF142, ZNF19, ZNF195, ZNF202, ZNF205, ZNF215, ZNF239, ZNF256, ZNF257, ZNF26, ZNF267, ZNF273, ZNF276, ZNF28, ZNF280B, ZNF282, ZNF283, ZNF296, ZNF30, ZNF317, ZNF324, ZNF385C, ZNF398, ZNF408, ZNF416, ZNF420, ZNF423, ZNF460, ZNF467, ZNF468, ZNF473, ZNF48, ZNF485, ZNF502, ZNF529, ZNF530, ZNF551, ZNF566, ZNF569, ZNF574, ZNF582, ZNF583, ZNF584, ZNF587B, ZNF589, ZNF598, ZNF600, ZNF620, ZNF649, ZNF667, ZNF670, ZNF675, ZNF695, ZNF707, ZNF711, ZNF721, ZNF724, ZNF74, ZNF749, ZNF761, ZNF766, ZNF777, ZNF778, ZNF787, ZNF79, ZNF808, ZNF813, ZNF816, ZNF829, ZNF845, ZNF85, ZNF850, ZNF852, ZNF860, ZNF888, ZNF90, ZNF93, ZSCAN16, ZSCAN5A, ZUP1
Column: 41598_2020_76705_MOESM16_ESM.xlsx-Sheet1-genesymbol; 41598_2020_76705_MOESM16_ESM.xlsx-Sheet1-Gene
Caption: cells, OSKM were all overexpressed well in CRL cells in all samples (Supplementary Fig. **S15**)  Supplementary Table S15

Genes (349): ADNP, ADNP2, ARID2, ARID3B, ATF3, ATF5, BACH2, BARX1, BCL11A, BCL11B, BCL6B, BPTF, CASZ1, CBX2, CDX4, CEBPG, CEBPZ, CHAMP1, CHCHD3, CREB1, CREB3L4, CSRNP3, CTCF, CTCFL, CUX2, CXXC4, CXXC5, DBP, DMRTA1, DOT1L, DPF1, E2F1, E2F2, E2F3, E2F5, E2F8, EGR2, ELF3, EMX1, ETV4, FBXL19, FEZF1, FIZ1, FOS, FOXA3, FOXB1, FOXD3, FOXH1, FOXI3, FOXJ1, FOXN3, FOXO1, FOXO4, FOXO6, FOXP4, GATAD2A, GLI1, GLI2, GPBP1, GRHL1, GRHL2, GRHL3, HES3, HES6, HESX1, HEY2, HEYL, HIC2, HIF3A, HINFP, HIVEP1, HMGA1, HMGN3, HMX2, IKZF1, IKZF4, INSM1, IRF4, IRF6, IRX1, IRX2, KAT7, KDM2B, KDM5B, KLF15, L3MBTL1, LHX4, LHX5, LHX6, LIN28A, LIN28B, MAFB, MIXL1, MLXIPL, MTF2, MYB, MYBL2, MYCL, MYCN, MYRF, NANOG, NANOGP8, NFE2L3, NFIB, NFXL1, NFYB, NFYC, NKX1-2, NPAS4, NR4A1, NR5A2, NR6A1, OLIG3, ONECUT2, OTX2, OVOL1, OVOL2, PATZ1, PBX2, PKNOX2, PLAGL2, POU2F1, POU3F1, POU3F4, POU5F1, POU5F1B, PRDM14, PRDM5, PRR12, PURG, RORB, SALL2, SALL3, SALL4, SATB1, SCAND3, SCX, SETDB1, SIX5, SKIL, SMAD1, SNAI3, SOX10, SOX11, SOX12, SOX13, SOX15, SOX2, SOX21, SOX3, SOX4, SOX8, SP4, SP8, SPIB, SREBF2, TBP, TBX6, TCF15, TCF3, TCF7L1, TCF7L2, TEAD2, TEAD4, TERF1, TET1, TET3, TFAP4, TFCP2L1, TFDP2, TGIF1, TGIF2, THAP9, THYN1, TP53, TP73, TTF1, VENTX, YBX2, ZBED3, ZBTB12, ZBTB14, ZBTB24, ZBTB3, ZBTB39, ZBTB44, ZBTB46, ZBTB8B, ZBTB9, ZFHX2, ZFP14, ZFP42, ZFP62, ZFP82, ZHX2, ZIC2, ZIC3, ZIC5, ZIK1, ZKSCAN3, ZKSCAN7, ZMAT1, ZMAT4, ZNF10, ZNF100, ZNF101, ZNF107, ZNF114, ZNF121, ZNF124, ZNF134, ZNF138, ZNF141, ZNF154, ZNF16, ZNF165, ZNF181, ZNF19, ZNF195, ZNF202, ZNF205, ZNF207, ZNF212, ZNF215, ZNF219, ZNF22, ZNF232, ZNF239, ZNF253, ZNF254, ZNF256, ZNF267, ZNF273, ZNF280B, ZNF281, ZNF286A, ZNF296, ZNF3, ZNF30, ZNF300, ZNF311, ZNF317, ZNF331, ZNF334, ZNF33A, ZNF33B, ZNF345, ZNF35, ZNF362, ZNF384, ZNF385A, ZNF385C, ZNF391, ZNF397, ZNF398, ZNF414, ZNF418, ZNF423, ZNF425, ZNF43, ZNF431, ZNF443, ZNF462, ZNF48, ZNF483, ZNF485, ZNF486, ZNF488, ZNF493, ZNF496, ZNF502, ZNF518A, ZNF519, ZNF525, ZNF532, ZNF544, ZNF551, ZNF552, ZNF554, ZNF567, ZNF574, ZNF577, ZNF586, ZNF587B, ZNF589, ZNF607, ZNF608, ZNF613, ZNF614, ZNF616, ZNF620, ZNF644, ZNF649, ZNF652, ZNF66, ZNF660, ZNF669, ZNF670, ZNF675, ZNF678, ZNF681, ZNF682, ZNF687, ZNF689, ZNF691, ZNF695, ZNF704, ZNF708, ZNF711, ZNF713, ZNF714, ZNF718, ZNF721, ZNF724, ZNF730, ZNF732, ZNF737, ZNF74, ZNF749, ZNF766, ZNF770, ZNF775, ZNF778, ZNF782, ZNF784, ZNF787, ZNF8, ZNF813, ZNF814, ZNF821, ZNF837, ZNF845, ZNF85, ZNF850, ZNF852, ZNF853, ZNF860, ZNF883, ZNF90, ZNF91, ZNF92, ZNF93, ZSCAN10, ZSCAN12, ZSCAN16, ZSCAN2, ZSCAN21, ZSCAN25, ZSCAN31
Column: 41598_2020_76705_MOESM14_ESM.xlsx-Sheet1-Genesymbol; 41598_2020_76705_MOESM14_ESM.xlsx-Sheet1-Gene
Caption: CRL fibroblast has a very similar TF upreprogramome to that of BJ (Supplementary Fig. **S13**)  Supplementary Table S13

Genes (310): ADNP2, AHCTF1, AKAP8L, ARID2, ARID3B, ATF3, BCL11A, BCL11B, BCL6B, BPTF, CASZ1, CBX2, CEBPG, CEBPZ, CHCHD3, CREB3L4, CTCF, CUX2, CXXC5, DMRTA1, DNMT1, DOT1L, DPF1, E2F1, E2F3, E2F5, E2F8, ELF3, EMX1, ETV4, FBXL19, FEZF1, FOS, FOXA3, FOXD3, FOXH1, FOXI3, FOXJ1, FOXO1, FOXO4, GATAD2A, GMEB1, GRHL1, GRHL2, GRHL3, HES1, HES3, HES6, HESX1, HEY2, HEYL, HIC2, HIF3A, HMGA1, HMGN3, IRF6, IRX2, KAT7, KDM2B, KDM5B, KIN, KLF15, L3MBTL4, LHX4, LIN28A, LIN28B, MAZ, MLXIPL, MTERF3, MTF2, MYB, MYBL2, MYC, MYCL, MYCN, MYRF, NANOG, NANOGP8, NFE2L3, NFIB, NFXL1, NFYB, NKX1-2, NPAS1, NR2F6, NR5A2, NR6A1, OVOL1, OVOL2, PA2G4, PATZ1, PKNOX2, POU2F1, POU3F1, POU5F1, POU5F1B, PRDM14, PRMT3, PRR12, PURG, RFX3, RORB, SAFB, SALL1, SALL2, SALL3, SALL4, SCAND3, SKIL, SNAI3, SOHLH2, SOX11, SOX13, SOX15, SOX2, SOX21, SOX3, SOX4, SOX8, SP4, SPIB, SRF, TCF15, TCF3, TCF7L1, TCF7L2, TEAD2, TEAD4, TERF1, TET1, TET3, TFAP4, TFCP2L1, TFDP2, TGIF1, TGIF2, THAP9, THYN1, TOPORS, TP53, TP73, TTF1, VENTX, YBX1, YBX2, YBX3, ZBED4, ZBTB12, ZBTB24, ZBTB3, ZBTB39, ZBTB44, ZBTB46, ZBTB8B, ZBTB9, ZC3H8, ZFHX2, ZFP42, ZFP62, ZFP69B, ZFP82, ZIC2, ZIC3, ZIC5, ZIK1, ZKSCAN3, ZMAT1, ZMAT4, ZNF100, ZNF101, ZNF107, ZNF114, ZNF121, ZNF124, ZNF134, ZNF138, ZNF141, ZNF143, ZNF146, ZNF154, ZNF155, ZNF165, ZNF177, ZNF195, ZNF202, ZNF212, ZNF219, ZNF22, ZNF232, ZNF239, ZNF253, ZNF254, ZNF256, ZNF260, ZNF267, ZNF273, ZNF280B, ZNF281, ZNF286A, ZNF296, ZNF30, ZNF300, ZNF311, ZNF331, ZNF334, ZNF33A, ZNF345, ZNF35, ZNF385C, ZNF391, ZNF397, ZNF398, ZNF418, ZNF423, ZNF43, ZNF431, ZNF443, ZNF462, ZNF48, ZNF483, ZNF485, ZNF486, ZNF488, ZNF493, ZNF496, ZNF518A, ZNF519, ZNF525, ZNF530, ZNF532, ZNF544, ZNF551, ZNF552, ZNF566, ZNF567, ZNF569, ZNF57, ZNF574, ZNF577, ZNF582, ZNF587B, ZNF589, ZNF595, ZNF607, ZNF608, ZNF613, ZNF614, ZNF616, ZNF620, ZNF644, ZNF649, ZNF66, ZNF660, ZNF669, ZNF670, ZNF675, ZNF678, ZNF680, ZNF681, ZNF682, ZNF684, ZNF687, ZNF689, ZNF691, ZNF695, ZNF696, ZNF704, ZNF708, ZNF711, ZNF713, ZNF714, ZNF718, ZNF721, ZNF724, ZNF730, ZNF732, ZNF74, ZNF761, ZNF765, ZNF766, ZNF770, ZNF775, ZNF782, ZNF786, ZNF787, ZNF793, ZNF8, ZNF813, ZNF814, ZNF837, ZNF84, ZNF845, ZNF85, ZNF850, ZNF852, ZNF853, ZNF860, ZNF878, ZNF883, ZNF891, ZNF90, ZNF91, ZNF92, ZNF93, ZSCAN10, ZSCAN16, ZSCAN2, ZSCAN21, ZSCAN31, ZUP1
Column: 41598_2020_76705_MOESM5_ESM.xlsx-Sheet1-ensembl; 41598_2020_76705_MOESM5_ESM.xlsx-Sheet1-external_gene_x
Caption: are enriched in hESCs by at least 2-fold, and constitute the TF upreprogramome (Table **S4**)  Supplementary Table S4

Genes (93): ALX3, ALX4, ARID5B, ATOH8, BNC1, DLX1, DLX2, DPF3, EBF1, EMX2, FLI1, FOXC2, FOXD1, FOXF1, FOXF2, FOXL1, FOXP2, FOXQ1, GLIS1, GLIS3, HAND2, HIC1, HIVEP3, HLX, HOXA1, HOXA10, HOXA11, HOXA13, HOXA5, HOXA7, HOXA9, HOXB13, HOXB2, HOXC10, HOXC11, HOXC13, HOXC4, HOXC6, HOXC9, HOXD10, HOXD11, HOXD9, ISL1, ISL2, KLF2, LHX9, MEIS1, MEIS2, MSX1, NFIX, NR0B1, NR2F1, NR2F2, NR4A3, OSR1, OSR2, PAX3, PAX8, PITX1, PPARG, PRDM1, PRDM8, PRRX1, RARB, RFX8, RUNX1, SHOX, SHOX2, SIM1, SIX1, SNAI2, TBX15, TBX18, TBX2, TBX4, TBX5, TSHZ1, TWIST1, YY2, ZEB1, ZEB2, ZIC4, ZNF365, ZNF439, ZNF441, ZNF487, ZNF491, ZNF503, ZNF575, ZNF596, ZNF662, ZNF736, ZNF804A
Column: 41598_2020_76705_MOESM4_ESM.xlsx-Sheet1-ensembl; 41598_2020_76705_MOESM4_ESM.xlsx-Sheet1-external_gene_x
Caption: TF downreprogramome, 93 TFs were expressed in fibroblasts only, constituting the TF erasome (Table **S3**)  Supplementary Table S3

Paper: PMC7661723 (part 2 of 2)
